Paper: PMC6811635
Gene lists read by software from the paper's tables and supplementary files (Rummagene). Names were converted to human gene symbols, whatever the organism studied; row order is not kept.

Column: 41598_2019_Article_51610.nxml--Code
Caption: UPGMA clustering of communities of the three subterranean zones of the Trnovski gozd massif. S**1**  Names and basic data of sampled caves of the Trnovski gozd massifC2S3S5S2C4C5C3S1S4C1
Genes (6): C2, C3, C4A, C5, PSMD1, RPS5
